Paper: PMC6823594 (part 2 of 3)
Gene lists read by software from the paper's tables and supplementary files (Rummagene). Names were converted to human gene symbols, whatever the organism studied; row order is not kept.

Column: Table_6.xlsx-Upstream_Regulators-Upstream_Regulators
Caption: were addressed differentially (Supplementary Tables S5–S7). For example in the alb-SREBP-1c overrepresented peroxisomal dataset (**Supplementary Table S6**)  Click here for additional data file
Genes (378): ABCB6, ABCB7, ABCD1, ACACA, ACACB, ACLY, ACOX1, ACSL3, ADCYAP1, ADIPOQ, ADORA2A, AGT, AGTR1, AHR, AK1, AKT1, ALDH1A1, ALDH2, ALDH3A2, ALKBH1, ALKBH5, ANGPT2, APOA1, APOA4, APOE, APP, AR, ARNT, ASAH1, ATF4, ATF6, ATP2A1, ATP7B, BCAR3, BDNF, BHLHA15, BRD2, BSCL2, C1QL3, C1QTNF3, CARHSP1, CARM1, CASQ2, CCND1, CD28, CD38, CEBPA, CEBPB, CETP, CFTR, COL6A1, CREB3L3, CRTC2, CSF1, CSHL1, CSRP3, CST5, CSTF2, CTNNB1, CTSD, CYP1A1, CYP27A1, CYP2E1, CYP3A4, CYP51A1, CYP7A1, DAP3, DES, DGAT2, DIO3, DMD, DOT1L, DSPP, E2F1, EGFR, EHHADH, EIF2AK3, EIF3M, ELAVL1, ELL2, ELOVL5, ENO1, EPAS1, EPC1, EPO, ERN1, ESR1, ESR2, ETV1, EZH2, FAAH, FABP1, FASN, FBXO32, FECH, FGF19, FGF21, FGFR1, FH, FHIT, FLT1, FMO3, FMR1, FOLR1, FOS, FOXA2, FOXA3, FOXO1, FST, GAL3ST1, GAST, GCK, GCLM, GHRL, GJB6, GLUL, GNA12, GNA14, GNA15, GNAQ, GNRH2, GPAM, GPD1, GPX1, GRM5, GYS2, HIF1A, HINT1, HK2, HMG20A, HMGN1, HNF1A, HNF4A, HOXA10, HOXA13, HRAS, HSD11B1, HSD17B1, HSD17B4, HSF1, HSF2, HSP90B1, HSPA5, HTT, ICMT, IDH1, IFRD1, IGF1R, IL10RA, IL15, IL2, IL3, IL4, IL5, INS, INSIG1, INSIG2, INSR, IPMK, IRF2, IRF4, ITPR2, ITPR3, KDM5A, KHDRBS1, KITLG, KLF15, KLF3, KRAS, KRT14, LAMTOR1, LARP1, LDLR, LEP, LGR4, LGR5, LHX1, LIF, LIMA1, LIPE, LMNB1, LONP1, LRP6, LRPPRC, MAFG, MAFK, MALSU1, MAP4K4, MAPT, MAT1A, MBTPS1, MCU, MDM4, MED1, MED13, MFSD2A, MLX, MLXIPL, MMP12, MRPL12, MRPL14, MRTFB, MTOR, MXD1, MYC, MYCBP, MYCN, MYOD1, NCOA1, NCOA2, NCOR1, NELFB, NF1, NFE2, NFE2L1, NFE2L2, NFIA, NFIX, NFKBIA, NFYA, NFYB, NFYC, NOS2, NPPB, NR0B2, NR1D1, NR1H2, NR1H3, NR1H4, NR1I2, NR1I3, NR3C1, NR4A1, NR4A3, NR5A2, NRAS, NRG4, NRIP1, NSUN3, OBP2B, OGA, OMA1, ONECUT1, OSBPL8, OSM, P4HB, PCK1, PCSK9, PCYT2, PDK1, PDLIM1, PDX1, PEBP1, PEX5L, PGK1, PGR, PIAS3, PITX2, PKD1, PKM, PLA2G4A, PLA2G6, PLA2R1, PLG, PLIN2, PLIN5, PLN, PML, PNN, PNPLA2, POLG, POR, POU2F1, PPARA, PPARD, PPARG, PPARGC1A, PPARGC1B, PPP3CA, PRKAA1, PRKAA2, PRKAG3, PRKN, PRL, PRMT8, PSEN1, PSEN2, PTGFR, RAB1B, RAB7A, RAD51C, RASSF5, RB1, RELA, RGL2, RHOC, RHOJ, RICTOR, RNF17, RNF43, RORA, RORC, RPTOR, RRP1B, RTN4, RXRA, RXRG, RYR1, SAP18, SAT1, SCAP, SCD, SCP2, SERPINA1, SERTAD2, SET, SGPP2, SH3TC2, SIRT2, SIRT3, SIRT6, SLC13A1, SLC19A1, SLC25A13, SLC51A, SMAD7, SMARCB1, SMPD1, SNAI1, SOD1, SOX4, SP1, SPP1, SPTBN1, SREBF1, SREBF2, SRSF2, SSRP1, ST6GALNAC1, STAT5B, STK11, STK25, STOX1, SUPT16H, SYVN1, TCF7L2, TFAP2A, TFE3, TG, TGFB1, THRA, THRB, THRSP, TNF, TNFRSF12A, TP53, TRAP1, TRIB1, TUBB1, TXNIP, UBD, UCP1, UFL1, UGCG, UPP1, USF1, VCAN, VEGFB, VHL, WT1, XBP1, YWHAG, ZBED1, ZBTB20, ZFHX3, ZNF106, ZNF746, ZNRF3

Column: Table_6.xlsx-Analysis_Ready_Molecules-Unnamed_1
Caption: were addressed differentially (Supplementary Tables S5–S7). For example in the alb-SREBP-1c overrepresented peroxisomal dataset (**Supplementary Table S6**)  Click here for additional data file
Genes (1047): AADAC, ABCA6, ABCB11, ABCB9, ABCC6, ABCD1, ABCD2, ABCD3, ABCE1, ABHD12, ABHD14B, ABHD15, ABHD16A, ABHD3, ABHD6, ACAA1, ACACA, ACAD10, ACAD11, ACLY, ACO1, ACOT1, ACOT11, ACOT12, ACOT2, ACOT4, ACOT8, ACOX1, ACOX2, ACOX3, ACSBG2, ACSL1, ACSL3, ACSL4, ACSL5, ACSL6, ACSS2, ACTA1, ACTN1, ACY3, ADH1C, ADH5, ADK, AFG1L, AFG2A, AGK, AGPAT2, AGPAT3, AGPS, AGXT, AHCY, AHSG, AKAP1, AKR1C4, AKR1D1, ALCAM, ALDH1A1, ALDH3A2, ALDOB, ALG5, AMACR, AMDHD1, AMFR, AMT, AMY2A, AMY2B, ANO10, ANPEP, ANXA11, ANXA3, ANXA5, ANXA7, AP1B1, AP2A1, AP2A2, AP2M1, AP3B1, APMAP, APOA1, APOA2, APOH, AQP1, ARF1, ARF4, ARF5, ARG1, ARHGDIA, ARL1, ARL6IP1, ARL6IP5, ARMC10, ARPC1A, AS3MT, ASGR1, ASL, ASPDH, ASPH, ASS1, ATAD1, ATL2, ATL3, ATP1A2, ATP1B3, ATP2A1, ATP2A2, ATP5MC2, ATP5MF, ATP6V1A, ATP6V1C1, ATP6V1E1, ATPAF1, AZGP1, B2M, BAAT, BAG4, BANF1, BCAP29, BCAP31, BCHE, BCL2L1, BCL2L13, BCLAF1, BDH2, BET1, BGN, BHMT, BLVRB, BNIP1, BNIP3L, BPHL, BRI3BP, BZW1, C19orf12, C1RL, C2CD2L, C3, C6orf89, C8A, C9, CAB39, CALR, CALU, CANX, CAPN2, CAPNS1, CAT, CCDC127, CCDC47, CCS, CCT2, CCT3, CCT4, CCT5, CCT6A, CCT7, CD47, CDC34, CDIPT, CDK5RAP3, CDS2, CENPE, CEPT1, CERS2, CES3, CFH, CFI, CHCHD1, CHIA, CHP1, CISD1, CISD2, CISD3, CKM, CKMT2, CLCC1, CLDN3, CLPTM1, CLTC, CMBL, CMTM6, CNN3, CNPY2, CNTN2, COASY, COL6A1, COL6A2, COLGALT1, COPA, COPB1, COPB2, COPG2, COPZ1, COQ4, CORO1B, COX15, CPNE3, CPT1A, CRAT, CRELD1, CRELD2, CRKL, CROT, CRP, CRYZ, CSNK1A1, CTH, CXADR, CYB5A, CYB5B, CYB5R1, CYBC1, CYP17A1, CYP1A2, CYP20A1, CYP2B6, CYP2C18, CYP2C8, CYP2E1, CYP2F1, CYP2S1, CYP39A1, CYP3A7, CYP4A11, CYP4A22, CYP4F12, CYP4V2, CYP7A1, CYP7B1, CYP8B1, DAB2IP, DAD1, DARS1, DCAF11, DCAF8, DCAKD, DCN, DDB1, DDO, DDOST, DDRGK1, DDX1, DDX25, DDX3X, DDX3Y, DECR2, DEPTOR, DERL1, DHCR24, DHCR7, DHRS1, DHRS4, DHRS7, DHRS7B, DIO1, DMAC1, DNAJA1, DNAJA2, DNAJB11, DNAJB12, DNAJC1, DNAJC3, DNM1L, DNM2, DPAGT1, DPM1, DPM3, DPYD, DPYS, DPYSL2, DTYMK, DYNLL2, EBP, ECH1, ECHDC1, ECI2, EEF1A1, EEF1D, EEF1G, EEF2, EFHD2, EHD1, EHD3, EHHADH, EIF3A, EIF3E, EIF3F, EIF4A1, EIF4A2, EIF4E, EIF4G1, EIF5, EIF5A, EIF5B, ELMOD2, ELOVL1, ELOVL2, ELOVL5, EMC1, EMC10, EMC2, EMC3, EMC4, EMC7, EMC8, ENO1, ENO3, EPHX1, EPHX2, EPX, ERAP1, ERG28, ERGIC1, ERLIN2, ERMP1, ERO1A, ESD, ETF1, ETNPPL, F2, FAABTP, FAAH, FABP2, FADS1, FADS2, FADS6, FAF2, FAH, FBP1, FBXO16, FDFT1, FDX2, FGA, FGB, FGG, FGGY, FIS1, FKBP2, FKBP8, FLAD1, FMO1, FMO2, FMO3, FMO4, FMO5, FNDC3A, FUNDC1, FUNDC2, G6PC1, G6PD, GALM, GANAB, GC, GCH1, GCHFR, GCLM, GDI1, GDI2, GGCX, GHITM, GJB1, GLDC, GLS, GLS2, GLTPD2, GLUL, GNA13, GNB1, GNB2, GNMT, GNPAT, GOT1, GPAM, GPD1, GPD1L, GPI, GPRIN3, GPT, GPX4, GRN, GSTA3, GSTA5, GSTK1, GSTM5, GSTZ1, GYS2, H1-0, H2AC20, HAAO, HACD2, HACD3, HACL1, HACL2, HAGH, HAL, HAO1, HAO2, HCCS, HDLBP, HEBP1, HGD, HIGD2A, HINT1, HLA-A, HLTF, HM13, HNRNPF, HNRNPK, HPD, HPN, HPSE, HPX, HSD11B1, HSD17B12, HSD17B13, HSD17B2, HSD17B4, HSD17B6, HSD17B7, HSD3B1, HSD3B7, HSP90AA1, HSP90B1, HSPA13, HSPA8, HTATIP2, IAH1, IDE, IDH1, IER3IP1, IFI30, IL4I1, ILK, INF2, ISCU, ISG15, ISOC1, ITIH2, IYD, JAGN1, KANSL3, KCNIP3, KCNMA1, KDELR2, KHK, KMO, KNG1, KPNA4, KPNB1, KRT1, KRT13, KRT17, KRT18, KRT5, KRT6B, KRT72, KRT73, KRT76, KRT79, KRT8, KYNU, LACTB2, LAMC3, LCP1, LDAH, LDHA, LETMD1, LGALS9B, LMAN1, LMAN2, LMF1, LMF2, LONP2, LPCAT3, LPGAT1, LPP, LRRC59, LSS, LYPLA1, LYPLA2, MACROD1, MAGT1, MAN2A1, MAOA, MAOB, MARCHF5, MAT1A, MAVS, MBD2, MBL2, MBLAC2, MBOAT7, MDH1, MDP1, ME1, MESD, METTL26, MFN2, MFSD1, MGLL, MGST1, MGST3, MIA3, MICU1, MIF, MIGA2, MIMS2, MINPP1, MLEC, MLYCD, MOGS, MOSPD2, MPC2, MPDU1, MPO, MPV17, MPV17L, MRM2, MRPL1, MRPL10, MRPL14, MRPL16, MRPL17, MRPL18, MRPL19, MRPL2, MRPL24, MRPL39, MRPL41, MRPL45, MRPL47, MRPL9, MRPS10, MRPS14, MRPS15, MRPS18B, MRPS21, MRPS31, MRPS35, MRRF, MSMO1, MSN, MSRA, MSRB2, MT-CO1, MT-CYB, MT-ND1, MT-ND2, MT-ND3, MTARC1, MTARC2, MTCH1, MTDH, MTHFD1, MTHFS, MTIF3, MTRR, MTSS1, MTTP, MTX2, MUL1, MVP, MYDGF, MYH14, MYH4, MYH8, MYL1, MYL11, MYL12A, NAAA, NAPA, NAPRT, NAT8, NAXD, NCEH1, NCLN, NDRG1, NDRG2, NDUFA7, NDUFAB1, NDUFAF7, NDUFB2, NDUFB9, NDUFS8, NDUFV3, NHERF1, NINJ1, NLN, NPHP4, NSDHL, NSF, NT5C3A, NT5E, NUAK2, NUCB1, NUCLEOLIN, NUDT12, NUDT19, NUDT8, NUS1, NUTF2, OCIAD1, ODR4, OLA1, OPLAH, ORMDL2, OS9, OSTC, OSTF1, P4HB, PA2G4, PABPC1, PAFAH2, PAH, PAICS, PAOX, PAPSS2, PAQR9, PARL, PCBP1, PCBP2, PCK1, PCYOX1, PCYT1A, PCYT2, PDCD6, PDCD6IP, PDHX, PDIA3, PDIA4, PDIA5, PDLIM1, PDLIM5, PDXK, PEBP1, PECR, PEMT, PEX1, PEX10, PEX11A, PEX11B, PEX11G, PEX12, PEX13, PEX14, PEX16, PEX19, PEX2, PEX26, PEX3, PEX5, PEX6, PEX7, PFN1, PGAM1, PGLS, PGM5, PGRMC1, PGRMC2, PHLDA1, PHYH, PI4KA, PIGS, PIPOX, PITPNA, PKLR, PLCH1, PLG, PLS3, PM20D1, PMVK, PNLIP, PNP, PNPLA8, PON1, PON2, PON3, POR, PPA1, PPIA, PPIB, PPID, PPIF, PPP1CB, PPP2R1A, PRDX1, PRDX2, PRDX4, PRDX5, PRDX6, PREB, PRELP, PRG2, PRKAG1, PRKCH, PRKCSH, PRXL2A, PSMA1, PSMA2, PSMC2, PSMC5, PSMD13, PSMD2, PSMD6, PTCD2, PTGR3, PTRH2, PURA, PXMP2, PXMP4, PYGL, PYROXD2, QPRT, RAB10, RAB11A, RAB11B, RAB12, RAB14, RAB18, RAB1A, RAB1B, RAB21, RAB24, RAB2A, RAB32, RAB33B, RAB35, RAB43, RAB4A, RAB5A, RAB5B, RAB5C, RAB6A, RAB7A, RAB8B, RAB9A, RAB9B, RACK1, RALA, RALB, RAN, RAP1A, RCN2, RDH10, RDH11, RDH12, RDH14, REEP5, REEP6, RER1, RGN, RHOA, RHOB, RHOT1, RHOT2, RIDA, RNF2, RPAP3, RPL10, RPL10A, RPL11, RPL12, RPL13, RPL13A, RPL14, RPL15, RPL17, RPL18, RPL18A, RPL19, RPL21, RPL22, RPL23, RPL24, RPL26, RPL27, RPL27A, RPL28, RPL3, RPL30, RPL31, RPL35, RPL35A, RPL37A, RPL38, RPL4, RPL5, RPL6, RPL7, RPL7A, RPL8, RPL9, RPLP0, RPLP2, RPN1, RPN2, RPS10, RPS12, RPS13, RPS15, RPS15A, RPS16, RPS17, RPS18, RPS19, RPS2, RPS20, RPS23, RPS24, RPS25, RPS26, RPS27L, RPS28, RPS3, RPS4Y1, RPS5, RPS6, RPS7, RPS8, RPS9, RPSA, RRAS, RRAS2, RTN3, RTN4, SACM1L, SAR1A, SAR1B, SC5D, SCD, SCP2, SCRN3, SDF2, SDF2L1, SDHAF1, SDHAF2, SDHC, SDR39U1, SDS, SEC11A, SEC13, SEC14L2, SEC14L4, SEC16B, SEC23A, SEC24A, SEC31A, SEC61A1, SEC61B, SEC61G, SEC62, SEC63, SEL1L, SELENOF, SELENOI, SELENOO, SELENOT, SEPHS2, SERHL2, SERPINA3, SERPINC1, SERPIND1, SERPING1, SET, SFXN2, SFXN5, SGPL1, SHMT1, SHPK, SIGMAR1, SKIC8, SKP1, SLC14A2, SLC1A2, SLC22A25, SLC25A11, SLC25A15, SLC25A17, SLC25A24, SLC25A25, SLC25A32, SLC25A46, SLC25A5, SLC25A51, SLC27A2, SLC27A5, SLC29A1, SLC31A1, SLC33A1, SLC35D1, SLC37A3, SLC38A3, SLC39A7, SLC4A4, SLC67A1, SLC6A13, SLC7A2, SLC8B1, SMC1A, SMPD2, SND1, SNRPD1, SNX9, SPCS1, SPCS2, SPCS3, SPRYD4, SPTAN1, SRD5A1, SRPRA, SRPRB, SRSF1, SRSF2, SRSF3, SSR1, SSR2, SSR3, SSR4, STARD10, STARD5, STAT3, STBD1, STIM1, STT3A, SURF4, SYNJ2BP, TALDO1, TANK, TAOK3, TAPBP, TAPT1, TARS2, TBCEL, TBL2, TCP1, TDO2, TDRKH, TEAD4, TECR, TGM2, THEM4, THRSP, TIMM21, TIMMDC1, TKFC, TKT, TLCD4, TM7SF2, TMBIM6, TMCO1, TMED10, TMED2, TMED4, TMED5, TMED9, TMEM109, TMEM11, TMEM120A, TMEM135, TMEM14C, TMEM186, TMEM205, TMEM214, TMEM33, TMEM38B, TMEM43, TMEM97, TMPRSS6, TMT1B, TMX1, TMX2, TMX3, TONSL, TOR1A, TOR1AIP1, TOR1B, TPI1, TPM3, TPMT, TPT1, TRABD, TRAM1, TRIM41, TRMT10C, TRMU, TRNT1, TSPO, TTC38, TTC39C, TTN, TTPA, TUBA1C, TUBA4A, TUBB, TUBB2A, TUBB4B, TXN, TXN2, TXNDC12, TXNDC15, TXNDC16, TXNDC5, TXNRD1, TXNRD3, TYSND1, UBA1, UBE2D3, UBE2L3, UBE2N, UBXN4, UFL1, UFSP2, UGDH, UGP2, UGT1A1, UGT1A3, UGT1A6, UGT2A2, UGT2A3, UGT2B28, UGT3A1, UQCC2, UQCRC2, UROC1, USP2, USP30, VAMP8, VAPA, VAPB, VCL, VCP, VIM, VKORC1, VKORC1L1, VMP1, VPS35, VTN, VWA5A, VWA8, WBP2, XDH, XYLB, YBX1, YKT6, ZFHX2, ZMPSTE24, ZPR1, ZUP1

Column: Table_1.xlsx-Upstream_Regulators-Upstream_Regulators
Caption: 457 transcripts varied in abundance (163 increased in C57BL6 and 294 increased in alb-SREBP-1c) (**Supplementary Table S1**)  Click here for additional data file
Genes (448): ABCA1, ABCB4, ABCC2, ACACB, ACOX1, ADAMTS12, ADIPOQ, AGL, AGT, AHR, AKT1, ALDH1A2, ALG2, ALOX5, ALPL, AMD1, APOA1, APOE, AR, ASGR2, ASS1, ATF5, ATP1A1, ATP7B, BACH1, BCAS3, BCL6, BCO1, BCO2, BHLHA15, BHMT, BPNT1, BRMS1, C3, CAV2, CAVIN1, CD38, CD40, CD5, CDC45, CEBPA, CEBPE, CENPX, CFB, CFTR, CHUK, CISH, CLEC1B, CLOCK, CNBP, CNOT1, CNOT3, CNOT9, COL10A1, COLEC12, CORO2A, COX6A2, CREB1, CREB3, CREB3L1, CREB3L2, CREB3L3, CRTC2, CSDE1, CSF1, CSF2RA, CSF2RB, CSF3, CSHL1, CTH, CTNNB1, CXCL12, CYB5R4, CYP1A1, CYP1A2, CYP1B1, CYP27A1, CYP2E1, CYP51A1, CYP7A1, DAP3, DBI, DCTN4, DDX17, DKK2, DLAT, DNASE2, DNMT3B, DPF2, DPP3, DST, EBI3, ECI1, EGLN1, EGR2, EHHADH, ELOVL5, ENC1, EPO, EPOR, ERCC1, ERCC3, ERCC4, ERN1, ESR1, ETV3, EVC, EYA4, FABP1, FAIM, FBXO11, FECH, FGF19, FGFR1, FOS, FOXO3, FOXO4, FXN, GALNT6, GCG, GDF2, GHR, GJC2, GLI1, GLIPR1, GNA12, GPC3, GPD1, GPR37, GPR65, GSTZ1, GTF2B, GTF2I, HDAC3, HGF, HIC1, HIVEP3, HMGA1, HNF1A, HNF4A, HNRNPK, HNRNPU, HOXA1, HOXA9, HOXC8, HRAS, HRG, HSD11B1, HSD17B4, HSP90B1, HSPA5, HSPG2, HSPH1, HUNK, IFIH1, IFIT1, IFITM3, IFNA2, IFNA4, IFNAR1, IFNB1, IFNG, IFNL1, IFT57, IGF1, IGFBP7, IKBKB, IL10RA, IL13, IL15, IL1A, IL1B, IL2, IL22, IL23A, IL27, IL27RA, IL3, IL31RA, IL33, IL3RA, IL5, IL6, IL6R, IL6ST, IL9R, ING1, ING2, ING4, INHBC, INSIG1, INSIG2, INSR, IRS2, ITK, JAK2, JUNB, JUP, KAT2B, KCNE3, KDELR1, KIF26B, KIT, KLF4, KLRC1, KRAS, L1CAM, LBP, LCAT, LDLR, LDLRAP1, LEP, LGR4, LGR5, LIF, LIMK1, LMNB1, LPCAT1, LRPPRC, LZTS2, MAF1, MAFF, MAPK14, MAT1A, MAZ, MBTPS1, MCAT, MED1, MED26, MFSD2A, MMUT, MPZ, MRTFB, MTTP, MYC, MYCN, MYD88, NCEH1, NCOA2, NCOA5, NFATC2, NFE2L1, NFE2L2, NFE2L3, NFKBIA, NKX2-1, NKX3-1, NME2, NOLC1, NOSIP, NPPB, NR0B2, NR1D1, NR1H3, NR1H4, NR1I2, NR1I3, NR5A2, NRG1, NSMCE3, OGA, OMG, ONECUT1, OSBPL8, OSM, OSMR, OSTM1, PACS2, PAFAH2, PAPOLA, PARD6A, PCBP1, PDE8A, PDGFB, PDIA3, PDIA6, PDPK1, PDX1, PEMT, PEX5L, PGR, PHYH, PIGA, PIK3R1, PKM, PLA2G1B, PLAT, PLIN2, PNN, PNPLA2, PNPLA8, POR, POU2AF1, POU5F1, PPARA, PPARG, PPP1R1B, PPP2CA, PPP2R3A, PPP2R5A, PPP5C, PRDM1, PRDM2, PRF1, PRKAG3, PRKCA, PRKCE, PRL, PRLR, PSEN2, PTEN, PTGER4, PTGES3, PTPA, PTPRE, RAF1, RAMAC, RARA, RB1CC1, RBMS1, RBMS3, RBP7, RETNLB, RGS3, RICTOR, RNF139, RNF43, RORA, RORC, RPA2, RPL15, RPL19, RPL21, RPL22, RPRD1B, RPS19, RPS20, RPS25, RPS6KB1, RPS6KB2, RPTOR, RRP1B, RSPO1, RXRA, SASH1, SBDS, SCAP, SCARA3, SCARA5, SCD, SELENOS, SERPINA1, SETD2, SETD7, SFTPA1, SFTPA2, SH3TC2, SIDT2, SIRT1, SIRT2, SIRT3, SLC13A1, SLC25A13, SLC26A1, SLC39A14, SLC51A, SLC5A10, SLC9A3, SMARCB1, SMO, SMYD5, SNAPC1, SNAPC2, SNAPC3, SNAPC4, SOX2, SP110, SPARC, SRC, SREBF1, SREBF2, SRI, SRXN1, ST3GAL4, ST6GALNAC2, STAM, STAM2, STAMBP, STAR, STAT1, STAT3, STAT5A, STAT5B, STAT6, STK3, SUMO3, TAF1, TAF10, TAF4B, TAF5, TARDBP, TCF4, TDG, TENT2, TERT, TFCP2, TGFB1, TGM2, THBS4, THRA, THRB, THRSP, TLR4, TNF, TNFRSF1A, TNFSF13B, TP53, TRIM21, TRIM24, TRIM71, TRPC4AP, TSC2, TXNIP, TYSND1, UACA, UBD, UBIAD1, UPP1, USF1, USF2, USP36, VDR, VRK2, WASHC1, WDR77, WNT5A, WNT7B, XBP1, YAP1, ZBTB14, ZBTB16, ZBTB20, ZBTB33, ZFP36, ZMPSTE24, ZNF300, ZNF76, ZSCAN10

Column: Table_1.xlsx-Regulator_Effects-Unnamed_3
Caption: 457 transcripts varied in abundance (163 increased in C57BL6 and 294 increased in alb-SREBP-1c) (**Supplementary Table S1**)  Click here for additional data file
Genes (14): CD38, EPO, IFNG, IGF1, IL2, IL3, IL5, LIF, MYC, MYD88, PRKCE, PRLR, RICTOR, STAT5B

Column: Table_1.xlsx-Analysis_Ready_Molecules-Unnamed_1
Caption: 457 transcripts varied in abundance (163 increased in C57BL6 and 294 increased in alb-SREBP-1c) (**Supplementary Table S1**)  Click here for additional data file
Genes (348): ABCC3, ABCD2, ABHD2, ABI1, ABITRAM, ACLY, ACMSD, ACOT11, ACOT4, ACSS2, ACTMAP, ADAMDEC1, ADH4, ALDH4A1, ALG12, ALG2, ALG3, ALPK1, AMN1, ANGPTL4, ANKRD61, AP5M1, APOA5, APOM, ARF3, ARHGAP6, ARPC5, ARRDC3, ASB7, ASL, ASNS, ATG13, ATP1B3, ATP6V0D2, ATP6V1C1, ATXN7L1, BCL6, BCO2, BDH2, C11orf68, C12orf57, C1orf210, C3AR1, C6, CA1, CA5B, CACFD1, CAMK2B, CAMTA1, CAPN8, CAV1, CBLL1, CCDC12, CCDC127, CCPG1, CD36, CD59, CD72, CD74, CDC23, CHCHD1, CHD7, CHIC1, CILK1, CISH, CKS1B, CLEC4M, COPS9, COX6B1, CREB3L2, CRELD2, CRY1, CSPP1, CTDSP1, CXCL10, CXCL13, CYP2B6, CYP4A11, CYP51A1, CYP7B1, DAD1, DIO1, DNAJB9, DNAJC13, DPAGT1, ECT2, EFEMP1, EFNA3, EHHADH, EIF1AX, EIF4EBP2, ESM1, ETNPPL, ETV6, EXTL1, F2R, FAM168A, FAM220A, FASTKD4, FBXO36, FDFT1, FGA, FLVCR2, FNDC3B, FOXO3, FOXQ1, FRZB, FZD7, GADD45G, GALK1, GBP6, GDPGP1, GJB1, GLS2, GLT8D1, GLTPD2, GLUL, GMPPA, GNA14, GORASP2, GOSR2, GOT1, GPD2, GPT, GRXCR1, H1-0, HACD2, HIGD2A, HMGCR, HNRNPH3, HSD17B13, HSD17B6, HSPA13, HSPA5, HTATIP2, IDI1, IDNK, IGSF6, IL22RA1, IL2RG, IL6R, INHBA, INHBC, INHBE, INMT, INSIG1, KRTCAP2, LAPTM5, LBX2, LCN2, LGR5, LILRB4, LLPH, LONP1, LRG1, LY86, LY96, MAFB, MAPK1IP1L, MED15, MED4, MGAT2, MGST3, MID1, MLEC, MN1, MOSPD2, MOXD1, MPHOSPH6, MRPL12, MRPS18B, MRPS28, MS4A6A, MSMO1, MT-ATP6, MT-ND3, MT-ND6, MTFMT, MTFR1L, MTMR9, MVD, MYC, NAA80, NALF2, NBEA, NCK2, NDUFA11, NDUFB2, NDUFB3, NFIX, NIPAL1, NNMT, NOP56, NPR2, NQO1, NR1D2, NRBF2, NXF1, NXPE2, OAF, OBP2B, OR2AP1, OR2D2, OR5M11, PBRM1, PCDH20, PCGF1, PDCD5, PDGFC, PDILT, PDLIM1, PFN1, PHF5A, PHLDA1, PID1, PILRA, PIM1, PITPNA, PLPP2, PNPO, POFUT4, POLR2E, PPP1R3B, PPP1R3C, PRLR, PROX1, PSMD6, PSTPIP2, PTCH1, RAB22A, RAD54L2, RARRES1, RBM12B, RBP1, RDH16, RETSAT, RFC4, RIDA, RNASE2, RNASEK, RNF213, RORC, RPL11, RPL13A, RPL28, RPL3, RPL7, RPL7A, RPS14, RPS3, RPS9, RPSA, RRN3, RTP4, S1PR5, SAA1, SCAMP3, SCOC, SDF2L1, SDHB, SDS, SEC23B, SELENOW, SERPINA12, SERPINA7, SH3BGRL3, SH3PXD2A, SLC15A5, SLC16A5, SLC16A7, SLC25A21, SLC25A30, SLC25A45, SLC25A53, SLC34A2, SLC35A4, SLC3A1, SLC7A8, SLFN12L, SMAGP, SNRPD2, SNX3, SNX7, SOCS2, SPATC1, SPP1, SRSF3, SSH2, STXBP4, SULT1E1, SUSD4, SYTL5, SYVN1, TAF1B, TAF1D, TAOK1, TBC1D17, TBC1D7, TBCB, TC2N, TCIM, TCP1, TDG, TFCP2, TFF3, TFG, THPO, TIFA, TM2D1, TMA7, TMEM120A, TMEM38B, TMEM41B, TMEM60, TP53INP2, TRDN, TRIM13, TRMT112, TSC22D1, TSPAN4, TSPYL2, TXNDC9, UBE2F, UBL5, UBLCP1, UCP2, UGT2B28, UPP1, UPP2, UPRT, UQCR11, USP2, USP24, UST, UXT, VCPKMT, WDFY1, WDFY3, WDR83OS, YIPF2, ZBTB16, ZDHHC18, ZFAND2A, ZNF395, ZNF524, ZNF559-ZNF177, ZNF616, ZNG1A

Column: Table_9.xlsx-Sheet0-Accompanying_data_to_Figure_8
Caption: NR1H4, NROB2, HNF4a, ChREBP (MLXIPL), NR5A2, FOXA2, RXRA, HNF1A, and PPARGC1A (Figure 9 and **Supplementary Table S9**)  Click here for additional data file
Genes (610): AADAC, ABCA6, ABCB11, ABCB9, ABCC6, ABCD2, ABCD3, ABCE1, ABHD6, ACAA1, ACAA2, ACACA, ACADL, ACADM, ACADS, ACADVL, ACLY, ACO1, ACOT1, ACOT11, ACOT2, ACOT8, ACOX1, ACOX2, ACOX3, ACSL1, ACSL3, ACSL4, ACSL5, ACSL6, ACSS2, ACTA1, ACTA2, ACTN1, ACY3, ADH1C, ADH5, AGMAT, AGPAT2, AGXT, AHCY, AHSG, AK4, AKAP1, AKR1C4, ALB, ALCAM, ALDH1A1, ALDH3A2, ALDH9A1, ALDOA, ALDOB, AMACR, AMT, AMY2A, AMY2B, ANO10, ANPEP, ANXA3, ANXA5, AP1B1, AP2A1, AP3B1, APOA1, APOA2, APOE, APOH, AQP1, ARF4, ARG1, ARHGDIA, ARL1, ARL6IP1, AS3MT, ASGR1, ASL, ASS1, ATL3, ATP2A2, ATP5MF, ATP5PO, ATP6V1A, BAAT, BAG4, BCAP31, BCL2L1, BCL2L13, BCLAF1, BDH1, BET1, BHMT, BLVRB, BNIP1, BPHL, C3, C8A, C9, CALU, CAPN2, CAPNS1, CAPZB, CAT, CCDC47, CCS, CD36, CD47, CDC34, CDIPT, CDK5RAP3, CDS2, CENPE, CES1, CES3, CFH, CFI, CHP1, CISD1, CKM, CKMT2, CLDN3, CLPTM1, CMBL, CNN3, COASY, COL6A1, COL6A2, COPA, COPB1, COPB2, COPZ1, COQ4, COX15, CPT1A, CPT2, CRAT, CRKL, CROT, CRP, CRYZ, CS, CSAD, CSNK1A1, CTH, CTNNB1, CXADR, CYB5A, CYB5B, CYCS, CYP17A1, CYP1A2, CYP2B6, CYP2C8, CYP2E1, CYP3A7, CYP4A11, CYP4A22, CYP4F2, CYP4V2, CYP51A1, CYP7A1, CYP7B1, CYP8B1, DAD1, DARS1, DBI, DCAF11, DCAF8, DDOST, DDX25, DDX3X, DECR2, DERL1, DHCR24, DHCR7, DHRS4, DHRS7B, DIO1, DLAT, DNAJA2, DNAJC1, DNM1L, DNM2, DPAGT1, DPM1, DTYMK, EBP, ECH1, ECI2, EEF1A1, EGFR, EHD3, EHHADH, EIF4A1, EIF4G1, EIF5, EIF5A, ELOVL1, ELOVL2, ELOVL5, EMC2, ENO1, ENO3, EPHX1, EPX, ERG28, ERO1A, ETHE1, ETNPPL, FABP1, FABP2, FABP5, FADS1, FADS2, FASN, FBP1, FDFT1, FDPS, FGA, FGB, FGG, FIS1, FLAD1, FMO1, FMO2, FMO3, FN1, G6PC1, G6PD, GAK, GALM, GAPDH, GC, GCHFR, GCLM, GDI2, GGCX, GHITM, GJB1, GLB1, GLS, GLS2, GLUL, GNA13, GNB1, GNMT, GOT1, GPAM, GPD1, GPD1L, GPI, GPT, GPX3, GRSF1, GSR, GSTA3, GSTA5, GSTK1, GSTM5, GSTZ1, GYS2, H6PD, HAAO, HACL1, HADHA, HADHB, HAL, HAO1, HAO2, HDLBP, HEBP1, HGD, HLA-A, HMGCS2, HP, HPD, HPN, HPX, HSD11B1, HSD17B2, HSD17B4, HSD17B7, HSD3B1, HSD3B7, HSP90AA1, HSP90B1, HSPA13, HSPA5, HSPA8, HYOU1, IDH1, IDH2, IDI1, IFI30, IL4I1, ILK, IMMT, INSR, ISCU, ISG15, ISOC1, IVD, KCNMA1, KHK, KNG1, KPNB1, KRT13, KRT17, KRT18, KRT8, LDAH, LDHA, LIPA, LMAN2, LPCAT3, LPGAT1, LPP, LSS, LYPLA1, LYPLA2, MAN2A1, MANBA, MAOA, MAOB, MAT1A, MAVS, MBL2, MDH1, ME1, MFN2, MFSD1, MGLL, MGST1, MGST3, MICU1, MLYCD, MPO, MPV17L, MRPL1, MRPL10, MRPL14, MRPL16, MRPL18, MRPL2, MRPL24, MRPL39, MRPL45, MRPL47, MRPS14, MRPS15, MRPS18B, MRPS21, MRPS35, MSMO1, MSN, MSRB2, MT-CO1, MT-CYB, MTDH, MTHFD1, MTHFS, MTTP, MVP, MYH14, MYL1, NAPA, NAT8, NCEH1, NDRG1, NDRG2, NDUFA5, NDUFA7, NDUFS8, NHERF1, NINJ1, NLN, NPC1, NPHP4, NSDHL, NSF, NUAK2, NUCB1, NUTF2, OAT, ORMDL2, OS9, OSTF1, P4HB, PA2G4, PAFAH2, PAH, PAICS, PAQR9, PC, PCK1, PCYOX1, PCYT1A, PCYT2, PDCD6IP, PDHB, PDHX, PDIA3, PDIA4, PDIA5, PDK1, PDLIM1, PDLIM5, PEMT, PEX11A, PEX11B, PEX12, PEX13, PEX16, PEX2, PEX3, PEX6, PF4, PFN1, PGAM1, PGLS, PGRMC2, PHLDA1, PHYH, PIGS, PKLR, PLG, PLS3, PMPCA, PMVK, PNLIP, PNP, PON1, PON3, POR, PPA1, PPP2R1A, PRDX2, PRDX5, PRDX6, PRKCH, PSMA1, PSMA2, PSMD2, PURA, PYGL, RAB10, RAB11A, RAB18, RAB1B, RAB2A, RAB33B, RAB35, RAB5B, RAB5C, RAB6A, RAB7A, RACK1, RALA, RAN, RBP4, RCN2, RDH10, RDH11, RHOA, RHOB, RHOT1, RHOT2, RNASET2, RPAP3, RPL10, RPL12, RPL18, RPL18A, RPL31, RPL5, RPL7, RPLP0, RPN1, RPN2, RPS12, RPS16, RPS18, RPS19, RPS20, RPS24, RPS25, RPS26, RPS27L, RPS3, RPS5, RPS6, RPSA, RTN4, SAR1A, SC5D, SCARB1, SCD, SCP2, SDF2, SDHC, SDR39U1, SEC11A, SEC23A, SEC31A, SEC61A1, SEC61B, SEC62, SEC63, SEL1L, SERPINA1, SERPINA3, SERPINC1, SERPING1, SFXN2, SGPL1, SLC25A15, SLC25A20, SLC25A24, SLC25A25, SLC25A32, SLC25A5, SLC27A2, SLC27A4, SLC27A5, SLC2A2, SLC31A1, SLC33A1, SLC35D1, SLC37A3, SLC39A7, SLC67A1, SLC7A2, SMC1A, SMPD1, SOD1, SPCS2, SPCS3, SPTAN1, SRPRA, SRPRB, SRSF1, SRSF2, SRSF3, SSR2, SSR3, STARD10, STAT3, STBD1, STIM1, STT3A, SUCLG1, SYNJ2BP, TALDO1, TANK, TAOK3, TAPBP, TDO2, TDRKH, TEAD4, TF, TGM2, THRSP, TIMM21, TKFC, TKT, TM7SF2, TMBIM6, TMED10, TMEM33, TMEM43, TMEM97, TMX2, TPI1, TPM3, TRAM1, TRIM41, TSPO, TTC38, TTN, TUBB, TXN, TXN2, TXNDC12, TXNRD1, TXNRD3, UBA1, UBE2D3, UBE2N, UGDH, UGP2, UGT1A1, UGT1A6, UGT2A3, UGT2B28, UQCRC2, UQCRFS1, USP2, USP30, VAMP8, VAPA, VCL, VIM, VKORC1, VMP1, VNN1, VPS35, VTN, YBX1, YKT6, YWHAE, YWHAG

Column: Table_7.xlsx-Upstream_Regulators-Upstream_Regulators
Caption: activation z-score of -4 (p-value 1.95 E-15), indicating inhibition, whereas in C57BL6 overrepresented data (**Supplementary Table S7**)  Click here for additional data file
Genes (457): ABCA1, ABCA12, ABCB6, ABCB7, ABCC8, ACE2, ACO1, ACOX1, ADH5, ADIPOR1, ADRB1, AEBP1, AFAP1, AFG3L2, AGPAT2, AGT, AHR, AIFM1, AK1, AKT3, ALKBH1, ALOX5, ALS2, ALYREF, AMFR, ANGPT2, ANK2, APBB1, APC, APEX1, APH1A, APOA2, APOB, APOE, APP, AQP1, ARAP1, ARID5B, ARNT, ASXL2, ATF1, ATF4, ATIC, ATM, ATP7B, BAG2, BAIAP3, BAX, BCO1, BICC1, BID, C1QBP, CA4, CALR, CAPN3, CCR1, CD38, CDC42BPB, CETP, CFTR, CHCHD4, CHCHD6, CHMP6, CIDEC, CLCN5, CLOCK, COL10A1, COL3A1, COMMD1, CPT1C, CREB1, CRK, CRTC1, CRTC3, CSF3, CSNK2A2, CTNNAL1, CTNNB1, CTSB, CXCL12, CXXC5, CYP1A1, CYP3A4, CYTH2, DAP3, DCSTAMP, DCX, DEGS1, DGKE, DNAJA4, DOCK1, DTNB, DVL3, DYSF, E2F1, E4F1, EDN1, EDN3, EHD1, EHHADH, EIF2AK3, EIF2B2, EIF4E, ELOVL5, ERBB2, ERFE, ERMN, ESR1, ESR2, ESRRA, F2, FA2H, FANCD2, FBXO32, FBXW7, FDFT1, FECH, FGF10, FGF19, FGF21, FLCN, FLT1, FMR1, FN1, FOLR1, FOS, FOXA2, FOXA3, FOXO1, FOXO4, FRAT2, FST, FTMT, FZD8, G6PC1, GADD45GIP1, GAK, GALNT3, GALNT6, GATA1, GATA6, GCG, GCK, GFUS, GH1, GLIPR2, GLS, GNA12, GNMT, GNPTAB, GPD1, GPI, GPSM1, GPX1, GSKIP, H1-2, H1-6, H2AX, H2AZ1, HACE1, HCAR1, HDAC5, HFE, HIF1A, HIPK2, HK2, HNF1A, HNF1B, HNF4A, HNRNPDL, HOXA10, HOXA3, HOXA4, HRAS, HSF1, HSPA5, HSPBP1, HTT, IDH1, IFNG, IFT57, IGF1R, IL10RA, IL1B, IL3, IL4, IL5, ILK, INS, INSIG1, INSR, IPCEF1, IPMK, IREB2, ISCU, ITGA3, ITIH5, JUNB, KCNJ11, KDELR1, KDM5A, KEAP1, KLF1, KLF11, KLF15, KLF3, KLF4, KRAS, KRT19, LASP1, LCAT, LDLR, LEP, LGALS3, LGR5, LHX1, LIMS1, LIMS2, LIN7A, LIN7B, LIN7C, LIPC, LIPE, LMX1A, LMX1B, LONP1, LPIN1, LRP1, LRP2, LRRFIP2, LTBR, M6PR, MACROH2A1, MALSU1, MAP2K1, MAP3K8, MAP4K4, MAPT, MAT1A, MBD2, MCF2, MCU, MECP2, MED30, MEDAG, MGP, MIA, MKNK1, MMP12, MMP9, MPZ, MRPL14, MRTFA, MSTN, MTOR, MTX2, MYC, MYCL, MYCN, MYH10, MYL11, NCOA2, NCOR1, NDUFAB1, NEIL2, NET1, NFE2L1, NFE2L2, NFKBIA, NKX3-1, NME3, NOL3, NOS2, NOX4, NPC1, NPPB, NR0B2, NR1H2, NR1H3, NR1H4, NR1I2, NR1I3, NR2C2, NR4A3, NR5A2, NRF1, NRG1, NRIP1, NSUN3, NUAK1, NUBPL, OGA, OGT, OMA1, ONECUT1, OSM, PACSIN2, PAFAH1B2, PAFAH1B3, PAK1, PAPOLA, PCK1, PCOLCE2, PCYT2, PDCD6, PDE6B, PDE8A, PDX1, PDZK1IP1, PEX5L, PGR, PIK3CA, PITX2, PJA1, PKD1, PKM, PLA2R1, PLAA, PLAGL1, PLAUR, PLIN1, PLIN5, PLN, PLPP3, PML, PNKP, PNPLA2, POR, PPARA, PPARD, PPARG, PPARGC1A, PPARGC1B, PPM1A, PPP1R13L, PPP3CA, PRDM1, PREX1, PRKAA1, PRKAA2, PRKAG3, PRKCB, PRKN, PRL, PRMT1, PRNP, PSEN1, PSEN2, PSMA1, PSMB5, PTEN, PTP4A3, PTPRM, RANBP2, RB1, RBM5, RBPJL, RGCC, RHOA, RICTOR, RNGTT, RORA, RORC, RPN2, RPTOR, RTN4, RXFP1, RXRA, S100A4, S100A8, S100P, SCAP, SCGB3A2, SCO2, SCP2, SECISBP2, SENP1, SEPHS1, SET, SF1, SFN, SH2D5, SHC1, SIRT1, SIRT3, SLC12A5, SLC13A1, SLC16A1, SLC22A1, SLC25A4, SLC4A7, SLCO1B3, SMARCB1, SMPD1, SMTNL1, SNAI1, SOD1, SOX1, SOX3, SP1, SP110, SP3, SPP1, SRC, SREBF1, SREBF2, SRPK1, SRSF1, SSPN, ST6GALNAC1, STAT6, STK11, STOML2, SURF1, SYNPO, SYVN1, TAOK2, TBC1D16, TCF7L2, TCL1A, TCOF1, TET2, TF, TFAM, TFE3, TFEB, TFRC, TGFB1, THRB, TMEM139, TNF, TNS4, TOR1A, TP53, TRAP1, TRIB1, TRIM72, TRNAU1AP, TRPC4AP, TSC2, TSPO, UBA2, UCP1, VEGFA, VEGFB, VHL, VPS18, VPS25, VTI1B, WDFY2, WNT5B, WT1, YAP1, ZFHX3, ZNF106, ZNF148, ZNF746
